Paper: PMC9980303
Gene lists read by software from the paper's tables and supplementary files (Rummagene). Names were converted to human gene symbols, whatever the organism studied; row order is not kept.

Column: MOL2-17-469-s002.xlsx-Table_S5-Unnamed_2
Caption: confirmed as previously described [21, 22]. All patient information can be found in Table **S1**  Table S1. Clinicopathological features of tumours of origin for primary fibroblast cell lines. Table S5. List of proteins for the 200 human antibody array analysis. Table S6. Expression of targets in the first and secondary customised antibody array analysis  Click here for additional data file
Genes (21): VEGFA IGFBP1 IGFBP6 AR VEGFD FGF4 PROK1 IGFBP3 TNFRSF11B NTF4 HGF FGF7 EGF IGF1 PIGF GDNF GDF15 BDNF IGFBP4 KITLG NTF3

Column: MOL2-17-469-s002.xlsx-Table_S5-Unnamed_3
Genes (27): SPP1 CXCL11 MIF CCL8 PF4 IL17F IFNL2 CCL17 CCL28 TNFSF14 CXCL10 TSLP CCL19 CCL14 CCL20 IFNL1 BTC CCL27 CXCL5 CXCL16 IL9 LIF CCL23 CCL25 IL31 CCL7 CCL13
